Paper: PMC5729351
Gene lists read by software from the paper's tables and supplementary files (Rummagene). Names were converted to human gene symbols, whatever the organism studied; row order is not kept.

Column: leu2017134x14.xlsx-RECODINGsites-Unnamed_2
Caption: Click here for additional data file
Genes (51): SNX11 BLCAP MRM2 FLNB ZNF680 SH3TC1 TBXA2R ZNF419 CENPL PCCA ACER3 PPIL3 NARF ZNF397 CCNI DNMT1 RPP30 DHDDS AZIN1 ZSCAN31 ZNF621 BPNT1 SLC38A6 SPAG9 SRP9 C1RL AAK1 SH3BP2 COPA C22orf39 RAB2B ANKDD1A ZNF669 ZNF714 UTP14C NCSTN EEF1AKMT2 NEK4 COG3 MED21 RHOA SUMF2 IFI30 TMEM230 SLC3A2 EIF4E ZNF587 ZNF121 TXNRD1 TOP6BL TRIM5

Column: leu2017134a.nxml--ADARs_edited_sites_of_editing_s_e_m
Caption: to be a target of ADAR2 in other cellular systems,36, 37 were experimentally verified (**Table 1**)  RNA editing levels (%) in seven substrates on PMA or vitD3+GM-CSF treatment in U-937 and THP1 cells and monocytesAZIN1COG3CCNISRP9RHOARAB2BPDE8A
Genes (7): RAB2B SRP9 RHOA CCNI PDE8A AZIN1 COG3

Column: leu2017134x12.xlsx-Foglio3-Table_S1_oligonucleotides_used_for_specific_amplifications
Caption: Click here for additional data file
Genes (12): AZIN1 COG3 PDE8A CCL20 CXCR4 CCNI CCL3 SRP9 CCL2 RAB2B RHOA CCL1
